Paper: PMC13780473 (part 2 of 3)
Gene lists read by software from the paper's tables and supplementary files (Rummagene). Names were converted to human gene symbols, whatever the organism studied; row order is not kept.

Column: TASN_A_2754640_SM7977.xlsx-Table_S3-Unnamed_6
Genes (2486): PTPRB, NODAL, TUBB2B, GAA, GFER, FGF2, MMP17, CD300LB, P4HA1, CD72, CCL23, SRGN, CD209, KLRK1, FYN, H4C5, CHADL, MMRN2, JUN, AGGF1, HLCS, KCNQ5, EPHA1, PLK2, FAM20A, IFI30, DPYD, TPMT, DNASE1L3, LPAR1, CYP46A1, CRIM1, SRPK2, MCL1, SLC28A3, NRP1, PRKCD, CYP2C8, NEK8, S1PR1, SEMG1, SUCNR1, ARNT, DDOST, PRSS33, MGAT4A, P2RX7, CALM2, ADAMTS2, CNGA4, CXCL6, CDC42BPB, PDE7A, ABCC1, NEK3, SDR42E1, CD52, LMNA, ROCK1, CD226, CES1, PIP4K2B, IGFBP3, ITGA1, IL6ST, ULK2, KCNK13, GNPTG, MST1, GSTM3, ATP1A4, ADA2, SIRT1, PINK1, CYP11A1, UHMK1, ABCA13, FOLR2, PRSS1, OXER1, PARP1, ABCC4, GNAS, CDK14, KCNJ10, SGSH, GALNT2, HSPG2, ADAM12, UBE2N, SERPINF1, CETP, GPR42, PRKG2, GGPS1, GSTA4, KCNJ2, BLM, RELT, COPA, IL6, HMMR, RAMP3, MASTL, PLA2G7, CAMKK1, SCARB1, NOTCH2NLA, RSPO4, RPS6KL1, KCNQ4, BCL2A1, CST3, ITGAD, FGFRL1, WNT11, PRR29, LDHB, DDR1, POR, MYLK, LEP, CYP4B1, VCAN, SLC9A1, HCAR2, LIPM, CD59, BTLA, BRAF, CXCL16, PPIL1, ORM1, PNMT, NAPSA, MGLL, FGF9, CD109, CD3D, MAP3K12, FLRT1, CTSE, SV2A, PIK3CD, ABCG2, CHRFAM7A, NELL2, CD1B, CD300C, CHI3L1, CSNK1E, P2RY2, IL17RC, GNS, ADRB2, HS3ST1, RHD, PCOLCE2, HPD, LILRB2, NOD2, PKN3, ARSA, TNFRSF10C, DUSP3, PLK3, COL4A1, NAXE, DSTYK, REV3L, HABP4, SAE1, ADRA2A, SLC3A2, COL27A1, RNLS, PON2, CD83, PTK6, CD8A, GALNT1, FKTN, B2M, RYR2, FURIN, NR2C1, GPX7, EIF2AK2, GSS, COL6A3, HSD17B7, ELAVL1, MAP4K2, CTNNB1, LYPD5, ALDH1A1, AXIN2, NCR3, PTH2R, RETN, GRIN3B, PLXNB1, SCNN1D, APH1B, MAP3K13, CCND2, NGFR, CLCN1, ADAMDEC1, NAALAD2, TPH1, THRA, ST14, NID1, EHMT2, EPDR1, WEE1, SMAD3, ST3GAL3, IL7R, LAMP3, RHCE, MBNL1, TEX101, LATS2, NR2C2, SLC5A11, PLAU, IL17RB, VDR, TBK1, DAPK2, HTRA1, LPAR6, RNASET2, GPD2, KIR2DL1, GPR68, TLR1, S100A8, PRKG1, GANAB, PLXNC1, JAG1, FAM20C, VCAM1, EPAS1, PPARD, IL17D, CAMK1D, OGA, TRIB3, XCR1, SERPINE2, PDGFD, CCL4L2, POLE, LYZ, PAK4, COQ8B, EXTL2, VKORC1, KLHL30, ABCG1, ATM, TRPV6, PHOSPHO1, CRISP3, ANG, MFGE8, SLC22A4, EGFL8, GPR83, MAPK3, FFAR3, ERAP1, FNDC5, TNFRSF13C, MAP3K14, ADGRG3, HCAR1, SMPD2, CD9, DNMT3A, SERPIND1, TUBA1C, FLT1, ICAM1, IL7, CCL4L1, IGF1R, CPA3, NEK6, IL18R1, KCNN3, KLRD1, CYP4F12, SCGB3A2, PTK2, TNFAIP6, TGM3, CCL8, NUP62, IL24, PRRT3, COMT, CACNA1I, HIPK3, ABCA7, SDC4, MBTPS1, RIPK1, PSMB4, GRIK3, JAK1, ST6GAL1, IL1R1, MPO, BMP8B, PLA2G4B, ANXA2, MMP19, STK11, BIRC2, IMPDH1, TRPC1, SLC12A2, SLC1A3, SPEG, COL6A1, ALDH1B1, ALPL, SULT1A1, GFPT1, AKR1C3, CD79B, ADAM28, ALB, MCOLN1, LRRK2, GYPE, TAS1R3, NAAA, PGLYRP1, ASIC3, PLD2, TMED10, KLK1, KLHL8, SIAE, ICAM3, PIGF, PPWD1, SERPINB10, FGFR2, IRAK3, TMEM9B, CD300E, ACP6, SGK1, ACLY, TTL, FCGR1A, COL4A4, TNFRSF9, PKD2L2, APOBEC3A, SPINT1, SLC40A1, SUMF1, NT5E, SLC16A1, CBR3, IL11RA, SLC27A4, ITPR3, DERL1, CD27, SMN2, CDK2, NRG1, SLC5A3, NOTCH2, IGLL1, PRKCA, VWF, KLRC1, TULP3, TARS1, ABCC5, PEAK1, POMC, DPEP2, P4HTM, CDKL1, PLSCR1, ALDH2, AKT2, STAT5A, BACE2, PTGFR, KCNE1, ATG4B, ITGB2, S100A9, KALRN, ALDH3A2, COL24A1, CPA5, CX3CR1, COL19A1, BTN3A2, SLC6A6, MPZL3, TIMP2, OLFML2A, CD302, CLK4, ABCC6, STK3, SCNN1A, CYP4F22, CTDSP1, GZMM, S1PR4, CACNG6, C6orf120, CSNK1D, SLC29A2, MRGPRE, SOD1, IMPA2, GPR162, CASP2, RAD51, PSMA6, RPN1, COL5A2, MC1R, NEK10, FASLG, TXK, AKR1B1, MMP9, BPI, ATP2C2, SLC22A14, SECTM1, KLHL21, FXYD2, TPSAB1, AQP1, SLC19A1, HIF1A, DHRS1, SLAMF7, PASK, PDE6G, CACNB4, PPIH, MMP14, LAG3, HTT, PXDN, CILK1, MFAP1, IFNAR1, ITGB3, ULBP2, EPHB4, CAMK2G, FFAR4, CISD1, BCL2L2, SERPING1, P2RY1, LILRA5, MMP15, UGT8, TNKS2, IL12A, POLB, STK33, PDE6C, RTN3, GP9, WNT5B, LACTB, FOS, SLC41A2, CD300LD, LYG1, P2RX1, HSPA5, LY86, PDE6H, SLC12A3, SCN9A, DPP4, FPR1, SARAF, MPZ, PPIL2, TNFRSF1B, ABCA3, GPR153, ANGPT2, MAPK9, HAGH, THRB, HTR3B, PIP5K1A, PRKCI, ATP2C1, BACE1, FKBP15, PTP4A2, PDE4B, SQLE, GSTM1, DYRK2, DHODH, PDE8B, VIPR2, EIF4A1, H3C4, CSF3R, DRD4, LIPN, TLR3, GHRL, FLT3LG, H1-0, PTK2B, SDC2, SPINT2, VRK1, LRRN3, ACP1, CRB2, FCRL2, C4BPB, ATP2B4, C3, DHRS7, IL15RA, LGALS3BP, HSD17B1, BRPF3, PTPRS, MAP3K2, SMO, SULT1A2, NCOA3, TRIO, CHI3L2, ATIC, GUCY2C, CXCR2, GP5, BGLAP, FGR, SPX, GSTM4, GUCY2D, KCNH2, PDE8A, CAPNS1, ACVR1, CNGA1, SNAP23, CELSR3, CASP6, ACE, APOA2, PSMB8, ESRRA, INHBB, XCL2, LILRA6, PPID, PIN1, IMPG2, FAM3B, MINK1, NCEH1, CLCN3, GUCY1A1, COCH, STK24, ADAMTS1, POGLUT1, CAMK4, CPM, TNFRSF25, IL32, TPCN2, SLC27A1, GRN, DCT, TUBB2A, LILRA1, ESAM, ACVR1B, THNSL2, OPN1SW, KLHL28, IL15, TOP2B, ENTPD1, SLC29A3, CBR1, BCAM, KDM4C, AHCY, KCNK7, NENF, MAK, IL10, ANTXR2, SLC2A4, PIP4K2C, OXTR, CHST13, RARB, IGSF11, PRMT3, TPCN1, RELA, GZMH, GALNS, KCNT1, NEK11, PRCP, GYPA, SYT15, PRP4K, SLC22A16, CPT1A, SLC5A9, SLC4A1, MINPP1, RIOK2, CD1E, GRK3, DGCR6, UPK3A, CCL2, NDFIP1, RLN1, KCNJ11, GNLY, ITGB5, NCOR2, FDFT1, TNFRSF14, THBD, CTSB, MERTK, F2RL1, HTR6, KBTBD8, SPOCK2, BIRC5, PSENEN, CD1C, ERP29, TXN, PDE3B, NPC1, CALM1, FCRL5, CACNB3, MATN2, PTPN22, RARA, SNRK, CYTL1, FSTL4, CYP2D6, PLA2G12A, NEK1, MGST2, DAG1, MYLK4, TNIK, SFRP2, AMPD3, UBA2, CALU, IKBKE, MAPK1, CTBS, AGRP, PTPRG, HSPA1B, IL21R, CNR2, MAN1B1, TUBA1B, GAS6, DMPK, DHCR7, GIPR, CD84, IL17RA, CD247, NPPA, CLCN2, CAMK2D, EHMT1, TAFA1, ALCAM, NFKB1, TIE1, NQO2, PROS1, SLC12A9, MLYCD, NAGLU, EMID1, GSTK1, CYP21A2, CYB5R3, CPT1B, CATSPER2, IL10RB, GRIN3A, CFH, GDF15, HNMT, ITPR1, RNASE1, TAF1A, QSOX1, KYNU, TOR2A, MYO3B, SLAMF1, STYK1, CASP7, CD1A, AIMP1, APEX1, KCNK6, CDK4, FCRL3, CD55, MAPT, PLIN2, ITGAE, CSF2RB, PTPRN, WNT16, MSR1, IL16, SLC5A10, NEK9, SULT1B1, TRPM2, MAPK14, MAP3K4, EPHX2, GZMK, ADAMTSL4, EPOR, GPR171, SIGMAR1, AEBP1, EMC10, HLA-DPA1, GFOD2, MITF, C1RL, IL4, BST1, OBSCN, GPM6A, ACVRL1, DOT1L, PTAFR, RNASE6, SFN, LTB, ITGAM, MAP3K3, CA2, CD36, EGLN1, APOM, COL11A2, GALC, CTSZ, ADAM23, ADA, TUBB6, C5AR1, SCP2, LGALS8, BTD, ELANE, MAP3K6, CYP4V2, CDH1, COL8A2, IGFBP4, ADGRL1, IL31RA, BSG, COL23A1, GMNN, ITGA3, S100A12, KLHL25, CHRNA10, IGFALS, RAF1, GPR3, F2R, UGGT1, SBK1, EDN3, CLSTN1, CACNA2D2, PNP, PTGDS, MMRN1, CXCL8, ABHD12, TSHR, KCNG2, DHFR2, CD300LF, PLD1, PLOD1, TAOK3, EIF2AK3, PRKCB, ADGRE3, ALOX15B, ITGA5, SCD5, CD1D, TLR4, STK40, TNFSF13, LYN, ITK, LCN8, PCOLCE, DHRS9, HIPK1, C1QA, RASGRP3, SLCO4A1, MAP3K10, INSL3, F11R, PODN, BTNL8, OPRL1, ICAM2, PRNP, EPHX1, TCN1, PIK3CG, SLC22A31, SLC12A4, JAML, IARS1, TNFRSF19, PLGLB1, NTNG1, PTGS1, FKBP9, CNTNAP3, MARK3, IL2RA, LSS, CHIT1, SCN4A, CD151, BPHL, ABCC2, ABI3BP, KCNH3, GALK1, P2RY6, SLC12A7, PF4V1, EPHA10, RPS6KB2, IL33R, MMP25, HSD17B14, OVGP1, NR1H2, MR1, IL23A, ITGB1, EPHB3, CSF1, GSTZ1, CLU, CRTAM, DBH, CYP26B1, IFNG, TTK, AGRN, CCNH, B4GALT1, NUAK2, KCNG1, TNFSF12, CDKN1A, SIRPA, PLA2G15, P3H1, GPR65, CLCF1, ROR2, PTPN1, IDE, LGR6, CXCR4, CCR7, TNFRSF8, BMPR2, ADAM9, TBXAS1, LY75, BCL2, HYAL3, CYP24A1, CSNK1G3, SLC44A1, C1QTNF6, TLR10, COQ8A, PTPN11, TP53, DPP9, GSR, LNPEP, SLC12A1, EFNA1, LMAN1, BRSK2, SMG1, GPR55, SIRT3, SERPINA1, LGALS3, CDC42, AOAH, SLC12A6, PDE6B, PLCG2, KLHL9, IMPDH2, CR1L, LAIR2, CCR8, CBLN3, PDE5A, CDK17, GAN, SLAMF6, CAPZA1, KLHL5, TESK2, KCNJ12, CD48, TGFBR2, CSF1R, ABCB1, KLHL20, SCRG1, LIMK1, LPL, SMC3, CD63, MAPKAPK2, SEMA3A, COL10A1, ADHFE1, PROZ, MFNG, CD248, ITGA2, PRB3, SIGLEC7, HIPK2, KLHL17, CDK11A, IMPA1, MDM2, FPR2, PGLYRP2, HCAR3, ABCB8, GPR18, CYP1B1, TNFAIP2, LAMC3, NAT1, FST, OLFML1, KARS1, FPGS, MAPK6, KLHL2, GPX1, F2RL3, ADH5, KIR3DL2, LMCD1, PIK3C2A, JAK3, CXCL1, DPEP3, THBS4, TRPM6, COL5A1, CYP2R1, AHR, SLC2A1, CACNA1A, RET, CCNB1, CASP1, NOS2, ABL2, CDC25A, GGH, SF3B3, NR4A2, IL17RE, PPIA, PDCD1, NTN1, CLEC4C, LAMB3, PTP4A1, H3-3A, CD7, COL15A1, PTGDR, FFAR2, MKNK2, BMP6, HSD17B3, UQCC3, CD3E, RPS6KA2, PIGK, ME1, KDM4A, HLA-DQA2, CD274, ATP7B, TNKS, SLC6A12, MGST3, GH1, CD40, MARK4, IL18BP, TRPV4, TSSK4, FCGRT, HDGF, GSN, SLK, GREM2, SMPD1, HDAC4, IL12RB1, MAST4, GPR20, TSPO, EPHA4, CSK, KSR1, COL13A1, CTSG, PLBD2, F10, DST, IL10RA, PTPN12, PARP4, ABCB4, CD101, IL1B, TG, PPP3CA, CDK20, DAGLB, DNMT3B, CACNA1E, VMO1, KHK, NAE1, CEL, TEK, WNT10B, LDHA, GNRH1, PF4, KIR2DL3, MIF, PIGT, TMED1, PPIB, CD177, ACTN1, ADAMTS13, OLR1, GZMB, ADAMTS8, HP, ALDH3B1, HPSE, NECTIN1, RIOK3, HPGD, TPSD1, IL20RB, HRH4, KBTBD11, PSMB6, SLC47A1, MYDGF, PDZD2, PPME1, PLTP, GPR85, LRRC4, CSNK1A1L, SIGLEC6, HTR3A, LILRB4, DNAJB11, MLKL, NRBP1, SEMA4B, LIG1, VCP, LMTK2, SERPINB2, F7, TRPM4, CDC25B, SLC1A7, L3MBTL1, FBLN2, CTSS, QSOX2, MUC16, PRADC1, NCR1, CSNK2A1, GGT1, PLBD1, PGF, CCL3L1, DDO, SLC15A2, HRH1, MARK2, EDN1, ADAMTS17, ADORA1, TREM1, COL9A3, CDK8, MAP3K11, SOD2, VIT, MADCAM1, SPHK1, CEACAM3, DEFA4, KCNA2, PSAP, MAST3, PKN1, PIK3CA, APP, ATP1B2, KCNC3, GPBAR1, TNFRSF17, CSNK1G2, ST3GAL2, AZIN1, DLK1, HSD17B11, ENGASE, P2RY13, FCER1A, CELA1, CRTAP, OVCH1, STK10, ALOX12, IFIT1, CDK3, DNASE1, FNTA, F5, THBS2, CTLA4, ABHD16A, EMILIN2, IK, PRSS53, SLC11A2, GLIPR1L1, CHST10, APOD, MMP8, ADORA2A, TULP2, UBA6, PYGL, CAPN2, ITIH2, GRM2, PDE9A, HLA-DPB1, CDH2, ABCC10, NOTCH4, CD37, DHRS12, ADAM17, VAMP2, RLN2, MAP3K7, LILRA3, IL34, SNCA, DYRK4, HSP90AA1, GPR19, CCR6, GART, JAM2, NLGN2, PSMB2, CST7, SLC9A3, MCOLN3, SLC6A9, COL1A1, EFEMP2, EIF2AK1, CTSK, COL18A1, EDEM2, CSNK1A1, TGM2, DGAT1, TPO, NR3C2, TPP1, UTP11, RPN2, IGLL5, CD81, NETO2, PDE2A, ALOX5, ATRAID, ITGA9, PPIG, EIF2AK4, CDC42BPG, IL2RB, ULK1, ADAM10, OLFML2B, RECQL, CPT2, PSMB7, PMEL, NQO1, CPQ, SIDT2, LGR4, ACVR2A, CCR1, STAT1, TNFRSF4, KCNQ1, ITGAL, MUC4, OAS1, GPR25, VCL, GPR160, FAS, SPACA3, GDF7, RXFP2, SENP7, LAMC1, HLA-DRA, KCNMA1, IGFBP2, SERPINI1, HAPLN3, CTSD, FCGBP, PIM3, SENP6, EFTUD2, PARP3, S100B, FBN2, TNFSF8, MELTF, CD86, ERBIN, DEAF1, MMP24, LAIR1, IGFBP7, CD44, HTRA3, PSMA4, ALDH9A1, THBS3, CCR5, HLA-DRB5, NKTR, MMP11, TNFRSF1A, MGST1, TGFBI, ITLN1, TXNRD3, EPHB2, OXSR1, AXL, CAT, GANC, LAP3, MSLN, JAM3, CCR3, SELENOS, SIRPB1, SNAP29, STK32B, RTN4R, GABRD, MAP3K1, PZP, FER, MGAM, HEXA, TUBA4A, MTOR, PDIA3, CD4, FPR3, COL17A1, PRLR, PLA2G2C, CAMKK2, GABBR1, GYPC, KCNC4, H6PD, SLC18A2, RB1, PAOX, C1QC, MAP2K1, TWSG1, PIK3R4, TNFRSF13B, CD58, KLHL6, BRSK1, WDR1, S1PR3, ACKR1, ADGRE2, NEU1, CCL28, CA14, PRKCSH, GP1BA, STAT3, BMP4, GPC2, PSMB1, SLC22A15, NMUR1, ALDH5A1, PSEN1, SEMA7A, THSD1, ADGRG1, HILPDA, C3AR1, H4C8, CACNB2, UGT2B11, BMP8A, LRRN1, STK32C, GGT7, GAK, PDCD4, HPGDS, NRXN1, KLHL36, KLHL18, CTSA, MAPK8, TNK1, TGFBR3, CASP9, SAMD1, NEK4, KIR2DS4, QPCT, FKBP1B, AKR1C1, KIR3DL1, STAT5B, PRSS36, VIPR1, HTRA4, GPR35, COL4A3, CXCR6, PDK1, ITIH3, PRPF4, TNFRSF10A, BOLA1, H1-4, TK2, C1S, KRT18, C5, PPP1CA, CCNE1, FKBP1A, TBXA2R, PHKG1, KCNJ15, ADK, SLC39A6, H4C16, BPNT1, XCL1, CDA, CYP2S1, CDK12, RARG, CACNA1C, GCLC, PTGER4, CYB5D2, SPOCK1, FSTL1, ALDH6A1, MPI, LILRA2, CDK5R1, TEX14, LTF, STK17B, HRAS, ABCA1, MAN2B1, KAT2B, CNP, FNTB, PROC, LAMA5, FGFBP2, STK25, ITM2B, DHRS7B, TLR6, LILRA4, BRCA1, FBLN5, CD28, ATP1B1, ANGPT4, DAGLA, MS4A1, FAM3C, FGFBP3, KCNH8, PTGFRN, PRKAB1, SLCO5A1, LTBR, GLO1, SYK, LAMB2, AMY2B, SERPINF2, FCGR3A, DCPS, HMGCR, PIP5K1C, ASIC1, DHRS4L2, TAC3, CCR9, CD3G, TNFSF10, FCER2, DCLK2, DYRK1A, GLP1R, SLC7A7, CKLF, LEAP2, TRPC3, EPHB6, C8G, KLK14, NR1H3, USP47, METRN, S1PR2, THBS1, PPT1, ALDH7A1, WNK2, BOLA3, PSMA7, C1R, KLHL23, VSIG2, CTSC, TLK1, CLEC3B, GPX4, OPN3, FCRLA, CEACAM6, CHL1, SLAMF8, IFNGR1, CD68, S1PR5, LTBP2, GPC1, NTSR1, EDAR, TAPBPL, IL18RAP, CLEC11A, ERBB2, FCRL1, COL7A1, STK39, DCK, LOX, LY96, SLC7A5, GPR17, CILP, ICOSLG, PLAUR, CDK18, CRELD2, PARM1, STIM2, VIM, PTGDR2, RRM1, KCNA6, GBA2, LEFTY1, ZAP70, GRIK4, ABCA2, DMKN, APH1A, PIM1, ADORA3, PLK1, CA13, MASP2, ACRBP, SLC5A6, IGF2, KLHL29, MAPKAPK3, VAMP1, AURKB, BTN3A1, GPR161, ODC1, GPX2, NR6A1, CHUK, FN1, MGMT, GZMA, IRAK2, TTN, SELL, PDCD1LG2, PAK2, PSPN, ITGA10, IGSF8, RIPK3, BIRC3, KBTBD7, FGFR4, APAF1, PGGT1B, CD164L2, CACNA2D4, TEC, PVR, LRP1, RORA, ULK4, XBP1, PDGFB, LTA4H, SIRPG, C4A, GSTM5, PLAA, CDC42BPA, SPARC, FLT3, TOP1MT, MMP1, CD5, CTSW, PKD2, FUCA2, MCOLN2, COXFA4, ITGAV, TFPI, LGMN, COL9A2, CD2, CD300A, CAPN1, CD70, ATP2A3, VPREB1, CYSLTR2, COL6A2, IFNAR2, SLC22A5, NECTIN3, ROR1, CDK15, ITGA4, HDAC11, CCDC3, MAP2K3, CELSR1, CSNK2A2, MTAP, LIMK2, TTBK2, GSTCD, HGF, CDK6, PI16, EPHB1, CYP2J2, CCRL2, MMEL1, PCSK6, IGF2R, CCND3, CDK9, SELPLG, FGF17, P2RX6, NBL1, FAAH, FCRL6, EFNA5, HSD3B7, PDGFA, SIGLEC12, ALOX5AP, PTGS2, CHRNA2, CD200R1, BLK, FDPS, CCR10, CDKL3, F13A1, KLRB1, HLA-B, CASP3, ST3GAL1, PLAT, YARS1, CTSH, FCAR, LIPH, ACVR1C, ISG15, CA8, ATG4C, CCNA1, TUBD1, GPA33, CXCL9, TNNC1, TUB, QDPR, CREG1, PTGES, WDR5, LPAR5, CRISP2, XYLT1, EGF, PREP, SLC6A20, FCGR2B, SFRP1, TNK2, PRSS22, KCNB1, CCNA2, HMGB1, ANPEP, CD47, SRPK1, PPIL6, TXNRD2, SPN, TM4SF1, CD164, BICD1, SRD5A3, CARM1, MGP, CD207, OLFM4, PSMB3, ANGPTL6, SRD5A1, CHEK1, SCN8A, RPS6KB1, SIGLEC9, CR1, GDF10, GPNMB, LAMA2, ABAT, ROCK2, CCL3L3, ALDH16A1, SLC2A5, PARP2, CDK11B, SPON2, GFM2, SMPDL3B, BTN3A3, FKBP2, BCR, FMO4, KLHL35, ERN1, SLC22A17, CD53, RAB35, RANBP2, CD180, PROCR, FES, NR1I3, LIPE, MAP3K8, SERPINB6, SCN3A, PIK3C2B, PAM, CCL4, COL26A1, LOXL3, NR2F6, CHID1, CCL25, KLHL22, ARSG, GRIK1, GPR27, SIGLEC11, RYR1, ADAMTS4, PI3, YES1, MAP2K4, CRY2, BMP2, H3C2, SCGB3A1, CALCRL, TNFRSF21, PDE1B, HLA-DOB, TRPV5, PTPRJ, PDIA6, CDK7, CD244, KCNN4, UGCG, TXNRD1, TUBB4A, ALDH8A1, CD38, STKLD1, TESK1, CRHR2, KBTBD2, SLC22A1, ITGA6, MATK, COL5A3, PDF, UTS2, SRC, INSR, SLC29A1, CTSF, SLC7A8, ATP2B2, TUBG2, ECM1, TIMP3, FBLN7, KLHL3, UGT2B28, BAMBI, SULT2B1, HSPB1, NID2, SLCO4C1, FAT4, GSK3B, GGCX, CD22, VSTM1, FKBP11, MANF, IRAK4, LMTK1, CD96, CD14, GPR15, PRKCE, CHRNB2, KLHL24, NR1I2, CACNG8, CXCR5, KMO, WNT10A, SLC24A1, LPAR3, HDAC1, CAPZA2, NEGR1, CCL5, COLQ, PTPRA, GPX3, ADAMTS6, KLHL32, GSTO1, ACACA, AMD1, FCN1, PCSK5, ATP2A2, VEGFB, LGALS9, GRK6, ATF1, ENPP1, PSMG3, TACR2, GPR135, WNT3, TNFRSF18, MMP28, CMKLR1, CACNA1D, ADAMTS5, CD34, LILRB5, SCG5, SEMA6B, GYPB, UGT2B17, CD163L1, PTPN2, SCN2B, ATRN, ORM2, NUCB1, TLR5, PIK3IP1, PRSS3, P2RY12, FBN1, ANGPT1, KCNK17, ESM1, BMP2K, GPR141, GGT5, SOAT1, GSTT1, SIK1, RNASE2, WNT7A, KLHL26, NAMPT, PSMB11, H4C12, H3-3B, NOG, LRG1, NFKBIA, AGA, PRF1, LIPA, CD160, RIPK2, VSIR, RPS6KA4, STK17A, STK4, LY9, PRKCQ, CYP51A1, CA4, NMT1, SLC6A16, PSMA2, LRRC4B, LTA, RIPK4, GLB1, TUBE1, PRTN3, GPR132, KLHL12, CD163, NR1D2, HDAC7, ANKK1, CDH13, BMP1, GSTM2, SCPEP1, PLA2G6, REG4, TGM1, GPLD1, CHEK2, IFNGR2, ENTPD6, FCGR3B, ENPP3, LEPR, HSP90B1, SIRT2, SERPINC1, RTN4, HLA-G, GRK4, FKBP4, ST3GAL4, UMPS, ACP5, SLCO3A1, DUT, GPR183, APOL1, CA6, ERO1A, CD93, PTPN13, PDE4A, LILRB1, MANBA, NOD1, PRG4, TK1, EGLN2, PTX3, HLA-C, STK38, KCNK5, LCN2, IL18, VASH1, AKT3, RPS6KA1, KIF11, GRIN2D, CSNK1G1, MAPK7, EIF4H, ADAMTS10, PTGIR, ENDOU, CYP4F3, DKK3, HEBP1, DYRK1B, CHST11, RRM2B, ULK3, EBPL, LTBP4, S100A13, ENHO, PIK3R1, HFE, GSTP1, FCGR2A, FCGR2C, TNFRSF10D, ADAM8, STAT6, KLRC2, GPR75, ABL1, PDE4D, CHRNB1, DPP8, PTPRC, IL1R2, LRRK1, ICOS, PPOX, PTK7, ACP2, HDAC3, CDC7, MAP2K5, TAB1, LTBP3, SEMA3C, UPP1, GLUL, EP300, FBP1, ALOX15, CA11, SPINK2, PRKD3, IFITM1, EVI2B, YWHAG, VKORC1L1, CD46, BRD3, SERPINB9, CYP27A1, ENPP2, ATR, MUC1, CCNE2, NECTIN2, SSR1, RAMP1, NOTCH1, PIK3C3, SIGLEC10, SFRP5, IKBKB, KDM1A, NCSTN, PTGER2, ENG, FZD3, NLRP3, DRAXIN, GRK5, AGER, GRK7, ANXA1, MAPK13, SLC18A1, C4BPA, EGLN3, SCGB1C1, LRRC17, TRPV1, DPP7, PDGFC, PTPN7, OCLN, PEPD, TMED9, TSG101, ATP2A1, TF, FLT4, SCN5A, P2RX5, FMO5, RNPEP, CLEC10A, METAP1, ERP44, PSMB10, SRM, TFF3, ESR1, GFM1, GALE, TRPV2, KEAP1, ITIH4, HMGB2, LDLR, ITGB7, SFTPB, CYP2E1, PSEN2, MAPKAPK5, CD69, JAK2, IFNL1, RORC, TM2D1, IL40, FARS2, KIR2DL4, METAP2, PLA2G4A, ILK, PAK1, TMEM123, TUFT1, AMH, MLX, CCL3, PRKCZ, PRKD2, TUBB1, IL4I1, CNR1, EIF4E, HSPH1, ASGR1, MME, STK36, GDF11, AURKC, PSMB5, CD8B, ABCC3, CCR4, CHST2, CORIN, MAP4K1, MUC6, COL4A2, AKT1, STK35, EEF2, PKD2L1, H3C6, TUBB, SORD, KISS1R, CCNT1, ALDH1A2, NR3C1, GPR84, CACNA1H, RXRA, DNMT1, TRPC6, PPM1B, SIK3, P2RY14, AKR1A1, APOBEC3G, IL6R, HKDC1, BCL2L1, CASP8, TGFB2, CES4A, USP7, FGFR1, CTRC, DKK2, TSPEAR, MAST2, SSTR3, ACP3, HSP90AB1, CFD, TNF, TSSK6, RBBP9, MAP3K5, ITGA7, CD33, TECTA, BRD2, TGFB3, UCHL3, PRKD1, CDK13, IL27, PROK2, TGFBR1, ZP3, AGPAT2, HCK, ADORA2B, RGS12, SFTPD, SERPINB1, VEGFA, MAP2K2, MVD, IGFBP6, LPAR2, CD6, SELP, H1-2, FSTL3, WNK1, ITGAX, MPL, LCAT, TUBA1A, RNASEH1, PGD, CALM3, HLA-A, GPR146, MAP4K5, KDM1B, F12, MAP3K9, PLEK, SELENOP, CATSPER1, CD320, RTN4RL1, PAK6, STK38L, TNXB, ELOVL6, PDE6D, DHFR, CELSR2, LMTK3, DHRS3, CHGB, LINGO2, GPI, C4B, FOLR3, PSMB9, MAPK11, LARS1, ERCC5, HNRNPA1, SPP1, CPAMD8, KLHL7, TPBG, CD82, PPP5C, TDP1, IL4R, DEFA3, NUP210, ITPR2, RNASE3, PDE7B, SLC22A3, NAGA, PLGLB2, TNFSF13B, ECE1, PPIF, PIK3CB, DLD, ADM2, BAD, GABRR2, ERBB3, BMPR1A, PRKAA1, TNFSF14, CYP2U1, NOS3, PPAT, GCK, FKRP, CACNA2D3, TRPV3, AURKA, DAPK3, GDF9, ENC1, P2RX4, DNPEP, KLKB1, PRKCH, MKNK1, SHISA2, LRP8, HLA-DRB1, ESR2, LRPAP1, ECRG4, CAD, TYK2, LAD1, NEK7, TYMS, HDAC10, C1QB, NISCH, DHRS4, IL12RB2, CR2, RIOK1, IDO1, CCND1, NMB, KDSR, PTPRF, TMIGD2, TCN2, TKT, VAMP8, LIPC, PMP22, PPIL3, ACVR2B, PPARG, OMG, CHST8, PCYOX1, RPS6KA5, CHST12, ADM, NR1D1, LGALS1, HPX, PXDNL, VRK2, ADRB1, NCAM1, SERPINE1, HBEGF, TXNDC12, VN1R1, SMPDL3A, CDCP1, TNFRSF10B, ENPP5, GBA1, CXCL5, HCN3, TRAP1, CCR2, SIGLEC5, MAP4K4, NUCB2, PHKG2, CAMK1, KLHL33, FGL2, IVNS1ABP, ATP1B3, PPARA, NUAK1, CRISPLD2, CES2, ACTN4, GAPDH, IL1RAP, CYP4F2, CXCL10, LOXL2, NPTX2, KCNA3, SLC67A1, PCYOX1L, CGREF1, SIK2, TAC4, HMOX1, KL, TRPM7, BST2, MAG, CHSY1, CDK19, SOAT2, CHRNE, DHRS13, MOK, FUCA1, GSTO2, AKR1C2, BCAT1, RCE1, WFIKKN1, LTB4R2, RYK, TNFSF4, TLR9, CDK10, PPIE, KLF5, CPXM1, MCHR1, STX1A, FASN, SLC6A13, TYMP, FKBP7, PCSK7, LTB4R, TLR2, ALDH4A1, PRR4, SEMA4D, KCNS1, CCN2, SCD, CYP17A1, SLPI, M6PR, ICMT, TFRC, SLC6A19, ACACB, POLD1, C2, CD200, IL1RN, CNDP1, SERPINB8, DAPK1, TGFA, TNFRSF11A, UCHL1, GUSB, SGK3, CXCR1, SLC5A2, EREG

Column: TASN_A_2754640_SM7977.xlsx-Table_S4-Table_S4_SNPs_for_the_GTEx_eQTL_Validation
Genes (268): ITPR3, LRRK2, GAK, NEK6, MAPKAPK3, MLYCD, BMPR2, WFIKKN1, RNASET2, GZMM, LTBP3, CDK10, PSMB3, SLC6A12, VCP, MAP3K10, CCR3, RPN1, COL11A2, TYMP, XBP1, CST3, PLBD2, CDK5R1, ULK3, LYG1, PSMB9, PSMA2, FCRL5, COMT, F2RL1, CDKL1, P2RY13, CD163, PRKD3, MAPK3, ADRB1, ANXA2, SIGLEC11, RPS6KL1, FCAR, RNASE1, SMPDL3A, CRIM1, VEGFA, COL18A1, LTBP2, MERTK, VKORC1L1, LILRA6, LINGO2, IRAK3, CD27, CD151, COL4A1, SULT1A2, NEK11, FPR1, CSNK1G1, SCGB1C1, TYK2, CD300C, VAMP1, NOS3, PKN1, FKRP, LTBR, CTSS, EPAS1, SERPINB10, LMTK1, NR2F6, CCR6, HLA-DQA2, GSTZ1, GPR83, DSTYK, IL18R1, SLC40A1, PLD2, PTK2B, AKR1C1, CDC7, SIRPG, CA11, SIRT3, CD55, RAMP3, SCGB3A1, P2RY14, DBH, ABAT, GDF15, KCNG2, ADAMTS1, LILRA5, CHRNA2, GNPTG, HYAL3, CD8A, PVR, FNTB, CSK, KCNMA1, CHRNB1, CBLN3, CMKLR1, SIGLEC7, MGMT, LIG1, ST3GAL4, MPO, ERCC5, CA13, APP, SORD, CD300LD, RPS6KA2, EDEM2, NLRP3, TCN1, SLC5A11, SLC47A1, ITGA1, ENTPD1, NPC1, M6PR, SERPINB8, CD81, LILRB4, HABP4, NUCB1, GPR68, SYK, RHD, CRISP3, SLC22A4, PARP4, ADAMTS6, CXCL5, TNIK, SLC7A7, CLEC10A, TLR4, ATF1, SIDT2, CA6, PARP1, ITGAD, PTPRJ, STK32C, FGFRL1, LILRB5, HTRA3, GPR141, NCSTN, S100A13, LCAT, USP47, MPZL3, CHI3L2, ACP5, SLC5A6, GPNMB, SIRPB1, VCL, S100B, STIM2, BACE1, RIOK3, STK38, LIPA, ATG4C, VASH1, AGER, MPZ, MAN1B1, BLK, CD1E, BTN3A2, ACP2, MAP3K13, FFAR3, FCRL3, LOXL2, FCGR3B, HLA-DOB, TUBB2A, SRD5A1, TRIB3, CX3CR1, CTSZ, C4B, KSR1, TPMT, CHRNE, MINK1, FAM20C, KL, CD63, TRPM4, MCL1, GRM2, FBN1, EPHB4, DHRS1, FCRL1, NAAA, TRPV4, TBK1, LAMC3, ARSA, ICAM3, ITGB3, HTR6, FSTL1, MTOR, PTGFR, PIK3CA, ST3GAL1, ITGAV, BTN3A1, CHST13, LILRB2, SERPINC1, IMPA1, DPP7, PDE6D, BIRC5, PIK3IP1, QDPR, NMB, NBL1, CD93, GGH, FCER1A, P4HTM, WNT3, ADORA2B, TAF1A, IGFBP7, AZIN1, DAGLB, PTPN1, SNCA, NR1H3, SLC29A3, CALM3, ADHFE1, EFTUD2, F13A1, PTGDR, HCK, ECE1, C5, ALCAM, CCNA1, ANG, ACVR2A, DDO, SLC9A3, VAMP2, MPI, BST1, CYP4F3, PKD2, ALOX12, TNFAIP6

Column: TASN_A_2754640_SM7977.xlsx-Table_S5-Table_S5_Results_of_of_Primary_MR_Analysis
Genes (354): ADGRG1, FFAR3, SLC29A3, CD27, CA6, PPOX, ATF1, SERPINB10, KCNG2, EPAS1, TYK2, MAPK3, SIRPB1, STK36, TBK1, CHRNA2, PSMB9, BTN3A1, FKRP, PTGFRN, FCER1A, CDKL1, MTOR, SLC9A3, ITGA1, ANXA2, CTNNB1, MPZL3, FCRL1, CXCL5, MAPK14, DAGLB, FASLG, LYG1, CD55, KCNMA1, VAMP8, CSK, STAT1, M6PR, CHRNE, SIDT2, PROCR, ADAMTS1, PLD2, HLA-DQA2, GDF15, DDO, JUN, PKN1, FPR1, CHRNB1, GAK, NR1D1, SLC40A1, CDK10, LILRB2, GPR83, DPP7, LRRK2, ALOX12, ATP2C1, CRIM1, PTK2B, ADRB1, ACP2, SIRPG, LILRB4, CD8A, SERPINB8, STK32C, GRM2, C4B, MGMT, SRD5A1, ERCC5, RNASE1, ITM2B, KCNB1, VAMP1, TYMP, SIRT3, BLK, CSNK1G1, TNFAIP6, CD300LD, P2RY14, PTGDR, RPS6KA2, IMPA1, HTRA3, BTN3A2, AKR1C1, SLC24A1, NEK6, MPZ, S100A13, GPR141, MAP3K13, CLEC10A, HTR6, NCSTN, GSTT1, CALM3, SLC7A7, JAML, ITGB3, THRA, RAMP3, NBL1, EP300, SMPDL3A, ADORA2B, NR2F6, CDK5R1, LILRB5, ITPR3, GPX3, ACVR2A, F13A1, KSR1, SLC47A1, SYK, MAPKAPK3, GZMM, FBN1, NOS3, PDE6D, MPI, ANTXR2, IL33R, HYAL3, SIGLEC11, SCGB3A1, MMP28, CHI3L2, MINK1, ST3GAL4, ABAT, ATG4C, CD5, CD1C, IGFBP7, CRISP3, ABHD12, LAMC3, NAAA, EPHB4, TUBB2A, VEGFA, CA2, COL18A1, VCP, H1-0, MERTK, LCAT, P2RY13, NPC1, CCNA1, PIK3CG, CYP4F3, COL4A1, VKORC1L1, GAS6, AGER, TLR4, GGH, PKD2, COMT, VAMP2, FAM20C, NISCH, QDPR, ENPP5, CA13, NLRP3, SLC5A11, P4HTM, DBH, GNPTG, PTGFR, MPO, USP47, KLHL8, RPN1, PSMB3, VASH1, ST3GAL1, SNCA, CTSS, BMPR2, CDC7, MAP3K10, APH1B, ITGAD, MCOLN2, STIM2, FSTL1, KL, COL11A2, XBP1, GPNMB, PDE5A, WEE1, F2RL1, LINGO2, VMO1, PINK1, GPR183, LMTK1, CXCL8, SLC5A6, LTBP3, CMKLR1, NR1H3, DSTYK, MMRN1, GRIK3, CDKN1A, DHRS1, PRKD3, SHISA2, CD1D, CHST13, ADAMTS6, CD63, SERPINC1, ADM, PTPN1, PVR, TRPC3, RPS6KA1, COL5A2, MAN1B1, MKNK2, H3-3A, RHD, ARSA, ERP44, CD1E, TRPV4, AZIN1, OBSCN, SULT1A2, CCND3, EFTUD2, BACE1, GSTZ1, FNTB, CXCL10, MGP, LIPA, FCRL5, LOXL2, GPR68, NUCB1, STK38, CST3, PARP4, JAM3, SLC11A2, SLC6A12, ACP3, HCK, MYLK, FCGR3B, HLA-DOB, CD82, ITGAV, TCN1, CCR3, PTK2, BIRC5, CCR6, CD300C, CD151, GRIN3A, CPM, TRIB3, CD81, FGFRL1, ALCAM, VCL, LIG1, PIK3IP1, ICAM3, IRAK3, HABP4, TAF1A, CX3CR1, S100B, PARP1, F2RL3, MAPK7, TRPM4, ACP5, FBLN7, NEK11, LILRA6, RPS6KL1, ECE1, LTBP2, PIK3CA, LILRA3, FCRL3, RNASET2, CD7, HTRA1, IL18R1, ULK3, FCAR, STAT5A, WNT3, CBLN3, PTPRJ, PTGDR2, RET, C5, TPMT, MMP9, SIGLEC9, ADGRE2, PLBD2, CTSZ, CD93, MIF, MLYCD, MCOLN3, PSMA2, WFIKKN1, SLC22A4, COL27A1, CD163, BST1, METAP2, PTPN22, S1PR4, STK35, ADHFE1, SCGB1C1, NMB, EDEM2, SIGLEC7, ENTPD1, APP, CYP2C8, CA11, TNIK, LILRA5, MCL1, RIOK3, SORD, ANG, LTBR
